Paper: PMC5517637
Source: Rummagene, which extracts columns of genes from supplementary tables. Genes are given as human symbols even where the study used another organism, and not in the table's order.

Column: 41598_2017_Article_5713.nxml--nearest_Gene_Symbol
Caption: in the same dataset. With a DMR (differentially methylated region) definition of at least **2**  Differentially methylated regions (DMRs)WDR46ZBED9TBX3EDNRBHLA-JCCNA1HLA-F-AS1UBDSLC44A4GATA3-AS1TIMM17BIKBKGNEUROG1VARSHOXB4MSX1COL11A2PEX10TNNI2HTATSF1HCP5GATA5KIFC1PEX11AMSCTMEM254HOXA9HSPA1BMCM7RING1STK33GPX5HMGB3ETV5NRMRPP30KDELC1RAB3CZIC1TWIST1ATAT1ZNF433NMUC7orf50CXorf40BRPL10ZNF385BSNX32SLC35A2SRRM2H2AFY2C2PI4K2AEPB41L3AFF2ZNF860HOXB7PLD6XIAPTMEM196SPNS1IMPACTRNF113AHNRNPH2CLIP4VAX2SFRP2Sep-06KAZALD1KDM2BCYB5ADAXXZNF132SLFN12ACY3ADAMTS19GUCY1A3ZNF793SSR4KCNH4STARD3NLUBE2AHOXA4THRBINS-IGF2DDX39BLCA5ZNF141DPYSL4CXCR5REC8AMMECR1WBSCR27RRAS2ZNF449LRRC14BDLX5MMP2
Genes (93): ACY3, ADAMTS19, AFF2, AMMECR1, ATAT1, C2, CCNA1, CHLSN, CLIP4, COL11A2, CXCR5, CYB5A, DAXX, DDX39B, DLX5, DPYSL4, EDNRB, EOLA2, EPB41L3, ETV5, GATA5, GPX5, GUCY1A1, HMGB3, HNRNPH2, HOXA4, HOXA9, HOXB4, HOXB7, HSPA1B, HTATSF1, IKBKG, IMPACT, INS-IGF2, KAZALD1, KCNH4, KDM2B, KIFC1, LCA5, LRRC14B, MACROH2A2, MCM7, METTL27, MMP2, MSC, MSX1, NEUROG1, NMU, NRM, PEX10, PEX11A, PI4K2A, PLD6, POGLUT2, RAB3C, REC8, RING1, RNF113A, RPL10, RPP30, RRAS2, SCAND3, SFRP2, SLC35A2, SLC44A4, SLFN12, SNX32, SPNS1, SRRM2, SSR4, STARD3NL, STK33, TBX3, THRB, TIMM17B, TMEM196, TMEM254, TNNI2, TWIST1, UBD, UBE2A, VARS1, VAX2, WDR46, XIAP, ZIC1, ZNF132, ZNF141, ZNF385B, ZNF433, ZNF449, ZNF793, ZNF860

Column: 41598_2017_Article_5713.nxml--nearest_TSS
Genes (82): ABR, ACADS, ACSF3, ACTL10, ADORA2A, ADPRHL1, AIRIM, ALDH3B1, APOLD1, ARID1B, BEND3, BEST1, CBFA2T3, CCDC141, CD320, CDK19, CDKN2C, CHIT1, CRIP3, DCAF4L1, DIP2C, DLG3, DNMBP, EAPP, EGR2, FAM53B, FNDC1, FUBP3, FYN, GFI1, GH1, GLCCI1, HELZ2, IGF2BP3, ISG20L2, KCNH2, KLF13, KLHL24, LONRF2, MICB, NOD1, NTN3, PANK1, PDZD2, PEX10, PLD4, PLEC, PLK1, PLPP1, PRSS27, PTGIS, RCC1, S100Z, SERINC5, SHMT2, SLC17A1, SLC60A1, SNAI3, SOX6, SPTBN1, SRPK1, STARD13, STK35, SULT2B1, SYBU, SYCP3, TFR2, TLR6, TMCO5A, TMEM235, TOMM5, TP53INP2, TTC24, UBAC1, UBE2E1, UBE2Q2, VANGL2, WNT5B, ZEB2, ZFP36, ZNF655, ZNF827
